Paper: PMC7785458
Source: Rummagene, which extracts columns of genes from supplementary tables. Genes are given as human symbols even where the study used another organism, and not in the table's order.

Column: main.nxml--Formulation
Caption: quadratic graphs. In the present study, BBD presented a total of 17 formulation designs (**Table 2**)  BBD formulation designs for optimization of a 2T-SLN gelF1F2F3F4F5F6F7F8F9F10F11F12F13F14F15F16F17
Genes (10): ATP5PF, F10, F11, F12, F2, F3, F5, F7, F8, F9
